Paper: PMC5467265
Gene lists read by software from the paper's tables and supplementary files (Rummagene). Names were converted to human gene symbols, whatever the organism studied; row order is not kept.

Column: 13046_2017_548_MOESM1_ESM.docx-0-Table_S1_ANGPTL2-7_expression_differences_between_normal_and_cancer_tissues_in_different_types_of_cancers_2
Caption: of paired cancerous and normal tissues from TCGA datasets. Gene expression analyses revealed that ANGPTL**1**  ANGPTL2-7 expression differences between normal and cancer tissues in different types of cancers. (DOCX 83 kb)
Genes (6): ANGPTL3 ANGPTL5 ANGPTL4 ANGPTL2 ANGPTL6 ANGPTL7
